Paper: PMC12711242
Source: Rummagene, which extracts columns of genes from supplementary tables. Genes are given as human symbols even where the study used another organism, and not in the table's order.

Column: hhe-2025-0090-0001-549644.nxml-Table_1-Symbol
Genes (64): UBE4B, PTOV1, SRPK2, SHROOM2, FOXD4L1, ACSL3, ATP12A, CACNA1I, MC4R, SMARCE1, ZBED6, GIT2, CLUH, ADNP, CTAGE1, NMI, AMOT, NUDT16L1, NHSL2, DEFB4B, ATP8B2, TRIP12, SMPD1, USP4, CPA5, SLC17A9, RNASE7, H2AZ1, POPDC3, OR6C3, BMP10, ITLN2, DPP8, FAM171B, UBR3, BAIAP3, CFP, BCLAF3, CFAP97D1, FOXK2, ZDHHC17, PKP4, NOP14, ANTXRL, PTPRG, HSFX1, RNF187, CRYBG3, GALNT14, OCRL, DYNC1H1, SATL1, TGIF2LX, PRR36, ZC3H8, OS9, AEBP1, TAFA1, SIRT1, HS6ST3, SCN8A, PCSK1, CITED2, GALNT9

Column: hhe-2025-0090-0001-549644.nxml-Table_4-Gene
Genes (5): PCSK1, ATP8B2, MC4R, PTOV1, GALNT9
